Gene lists read by software from the paper's tables and supplementary files (Rummagene). Names were converted to human gene symbols, whatever the organism studied; row order is not kept.

Genes (27): BAX, CASP1, CASP4, CASP6, CASP8, CASP9, CHMP4A, CHMP4C, CHMP6, GSDMB, GSDMD, GSDME, GZMA, GZMB, IL18, IL1A, IL1B, IL6, NLRP2, NLRP3, NOD1, NOD2, PRKACA, PYCARD, TIRAP, TNF, TP53
Column: fmed-12-1590405.nxml-Table_1-Gene

Genes (52): AIM2, BAK1, BAX, CASP1, CASP3, CASP4, CASP5, CASP6, CASP8, CASP9, CHMP2A, CHMP2B, CHMP3, CHMP4A, CHMP4B, CHMP4C, CHMP6, CHMP7, CYCS, ELANE, GPX4, GSDMA, GSDMB, GSDMC, GSDMD, GSDME, GZMA, GZMB, HMGB1, IL18, IL1A, IL1B, IL6, IRF1, IRF2, NLRC4, NLRP1, NLRP2, NLRP3, NLRP6, NLRP7, NOD1, NOD2, PJVK, PLCG1, PRKACA, PYCARD, SCAF11, TIRAP, TNF, TP53, TP63
Column: Table_1.xlsx-Sheet1-Gene_Symbol

Paper: PMC12176823
